Paper: PMC11109815
Gene lists read by software from the paper's tables and supplementary files (Rummagene). Names were converted to human gene symbols, whatever the organism studied; row order is not kept.

Column: JCMM-28-e18268-s002.xlsx-Different_Gene-Unnamed_1
Genes (489): AARS1 ABCD3 ABHD13 ACBD7 ACTA2 ADAM15 ADAM22 ADM ADSS1 ADTRP AFF3 AGO3 ALG11 ALG5 AMDHD1 ANKRD10 ANKRD12 ANKRD37 AOX1 APLF APOBEC3F APOL2 ARHGAP42 ARHGEF2 ARID4A ARID5B ARL6 ARMCX5-GPRASP2 ARSD ARSK ASCC3 ASNS ASTN2 ASXL1 ATAD1 ATG2B ATOSA ATP10D ATP11B ATP5MC1 ATXN3 AUH BACE1 BACE2 BBS7 BBS9 BEX5 BPGM BRWD3 BTF3L4 BTG2 C12orf60 C21orf91 C5orf15 C5orf24 C6orf141 CABLES2 CADM1 CAMKK2 CANX CARS1 CASP9 CAVIN1 CCDC186 CCDC88A CCND1 CD55 CDC37L1 CDCA7 CDK19 CDK3 CDKN2D CEBPG CEP19 CHAC1 CHCHD7 CHPF CLIC4 CLK1 CLN5 CNEP1R1 CNIH4 CNPY2 CPD CPEB2 CPLX1 CPT1B CRADD CREBL2 CRIPT CRTAP CTDSPL CTSK CTSZ CYSTM1 DAAM1 DBT DCP2 DDAH1 DDIT4 DDX39B DENND5B DEPTOR DESI2 DGKH DHRS11 DMKN DNAI4 DNAJB4 DNAJC28 DNAJC6 DPAGT1 DUSP19 DYNLL2 DYRK1A E2F1 ECPAS EFCAB7 EFNA1 EGR2 EIF2S2 EIF4EBP2 ELAPOR2 ELL2 ELOVL6 ELP4 ELP5 EMP1 EPB41L5 ERCC6 ERLIN1 ERMAP ERO1B ETNK1 F8A1 F8A2 F8A3 FAM199X FAM229B FAR1 FAS FASTKD2 FBXO3 FBXW7 FILIP1L FLNB FOS FOSB FOXM1 FZD3 GABARAPL1 GALK1 GALNT10 GALNT2 GALNT7 GAN GAREM1 GBP3 GDF15 GLS GNG12 GNPDA2 GPAM GPM6A GPRASP2 GRB10 GRSF1 GSKIP GTF2B H2AC11 H2AC13 H2AC17 H2AC18 H2AC19 H2AC20 H2AC6 H2AC7 H2AC8 H2BC11 H2BC12 H2BC15 H2BC17 H2BC5 H3C1 H3C10 H3C4 H3C8 H4C14 H4C15 H4C8 HAS2 HBP1 HCFC2 HDLBP HECTD3 HEXIM1 HFE HGF HIPK2 HMGB2 HMGN3 HNRNPD HNRNPR HNRNPU HOXA5 HPS5 HS2ST1 HSPA1A HSPA1B HSPA4L ID2 IFIT1 IFRD2 IGF2R IL10RB IL17RD ING3 INTS6 INTS6L IQSEC1 IRX5 ISOC1 ITGA6 ITGB1BP1 JDP2 KAZN KCNAB3 KCNH2 KCTD15 KIAA0513 KIFAP3 KIZ KLC1 KLF11 KLF13 KLF2 KLHL24 KLHL28 KLHL7 KPNB1 KRABD5 KRR1 KRTAP2-3 LAMA1 LMBRD2 LMNB1 LMO4 LPCAT2 LRRC3 LXN LYSMD1 MAGOHB MAN1A2 MANEAL MAP3K2 MAPK9 MAPRE2 MARCHF3 METTL21A MFHAS1 MFSD8 MICALL1 MKRN1 MORN4 MR1 MRPL4 MSS51 MTHFD2 MTMR2 MTPAP MYBL1 N4BP2L2 NABP1 NCOA3 NDUFB9 NDUFS7 NECAP2 NEK11 NFIB NIPAL2 NKIRAS1 NOS3 NSD2 NT5E NUCKS1 NUDT3 NUDT7 NXF1 NXT2 ODC1 OPCML ORC4 OSTM1 OVGP1 PAFAH2 PANK2 PAQR4 PARP11 PBX2 PCIF1 PDE3B PDE4B PDP1 PDSS2 PFAS PGAP1 PGK1 PGM2L1 PGPEP1 PHF12 PHF19 PHLDA1 PIK3R3 PIM1 PIM2 PINK1 PLK2 PMP22 PNRC1 POLH PPIP5K2 PPM1A PPM1D PPP1R21 PPP6C PRDM1 PROKR1 PRR22 PSAT1 PSD4 PSPC1 PSPH PTPRG PXK PYCR1 QTMAN RAB5B RAD23A RAET1G RAET1L RALB RAPH1 RBM12 RBM19 RBMS2 RCBTB2 RCHY1 RFT1 RFX3 RHBDD2 RHOG RIGI RMI2 RNASEL RNPS1 ROBO4 RPS10-NUDT3 RPS6KA3 RRM2B RSKR RSPH3 RSRP1 SAMD8 SBF2 SCAMP3 SCAND3 SCD5 SCMH1 SEL1L3 SEPSECS SERINC1 SERPINE1 SERPINI1 SERTAD1 SERTAD3 SESN1 SESN2 SFSWAP SGIP1 SGK1 SH3BGRL2 SINHCAF SIPA1L1 SKA3 SLAIN2 SLC12A2 SLC12A4 SLC16A10 SLC16A14 SLC1A4 SLC25A20 SLC2A11 SLC35A4 SLC35B2 SLC35B4 SLC35H1 SLC36A1 SLC38A2 SLC41A3 SLC45A3 SLC7A1 SLC7A11 SLC7A5 SLC9A6 SMARCAL1 SMARCE1 SMIM14 SMPDL3A SNRPA SNX16 SON SORT1 SP1 SP100 SP110 SP140 SP140L SP4 SPATA7 SPRED1 SPRY4 SRM SRSF10 SRSF3 STARD4 STK38L STX6 SUGT1 SYNCRIP TAF11 TAF13 TBC1D7 TBC1D8B TCF3 TEX14 THAP10 THOC3 THOC6 TIGAR TM2D3 TMBIM4 TMED10 TMEM234 TMEM268 TMEM35B TMEM87B TMTC3 TNFRSF10B TNFSF9 TNRC6C TP53 TPK1 TPM4 TPRG1L TRIB3 TSEN15 TTC14 TTC5 TUBA4A UBE2R2 UBQLN4 ULBP1 ULBP2 UNG URM1 USB1 UTP14C VAMP1 VCPIP1 VEGFA VEGFB VTI1A WDR47 WLS YAE1 YPEL2 YWHAH ZBED3 ZC3HAV1 ZFP36L1 ZFP91 ZMYM6 ZNF10 ZNF214 ZNF404 ZNF507 ZNF641 ZNF654 ZNF79
